Source: Rummagene, which extracts columns of genes from supplementary tables. Genes are given as human symbols even where the study used another organism, and not in the table's order.

Genes (8): PKP2, DSG1, DSP, LMNA, DES, DSG2, TMEM43, DSC2
Column: v1.xml-TABLE_1-Unnamed_4

Paper: PMC7261020
